Paper: PMC9638079
Gene lists read by software from the paper's tables and supplementary files (Rummagene). Names were converted to human gene symbols, whatever the organism studied; row order is not kept.

Column: fimmu-13-982045.nxml--variable
Caption: and the expression of the 8 hub genes related to RARRES1. As shown in **Table 1**  Gene expression positively correlates with the infiltration level of macrophages in KIRC tissuesMacrophageCMTM7PLAURIL23ACX3CL1CALRIL20RBSAA1
Genes (7): IL23A, SAA1, CALR, IL20RB, CX3CL1, CMTM7, PLAUR
